Paper: PMC5454870
Gene lists read by software from the paper's tables and supplementary files (Rummagene). Names were converted to human gene symbols, whatever the organism studied; row order is not kept.

Column: ijms-18-00957.nxml--Name
Caption: RT-PCR kit (Qiagen, Hilden, Germany) and the corresponding forward and reverse primers indicated in **Table 1**  Primer sequences of genes analyzed in real time PCRGAPDHSOD2CATGPX1GRNFE2L2HMOX1BCL2BAXTNFA
Genes (9): CAT, TNF, GPX1, SOD2, GAPDH, NFE2L2, BCL2, BAX, HMOX1
